Paper: PMC6736851
Source: Rummagene, which extracts columns of genes from supplementary tables. Genes are given as human symbols even where the study used another organism, and not in the table's order.

Column: 41598_2019_49367_MOESM1_ESM.docx-3-Table_S4_The_relative_mRNA_levels_in_HepG2_and_HepG2_2_15_cells
Caption: PAs, 5 PGs, 14PIs, 6 LPAs, 13 LPCs, 6 LPEs and 13 SMs (Table **S1**)  Supplementary Information
Genes (17): CHKA, CHKB, DGAT1, DGAT2, DGKA, DGKE, DGKZ, LPIN1, LPIN2, LPIN3, PCYT1A, PCYT1B, PEMT, PLA2G4A, PLA2G5, PLPP3, PTDSS1

Column: 41598_2019_49367_MOESM1_ESM.docx-4-Table_S5_The_Primer_sequences
Caption: PAs, 5 PGs, 14PIs, 6 LPAs, 13 LPCs, 6 LPEs and 13 SMs (Table **S1**)  Supplementary Information
Genes (15): CHKA, CHKB, DGKA, DGKE, DGKZ, LPIN1, LPIN2, LPIN3, PCYT1A, PCYT1B, PEMT, PLA2G4A, PLA2G5, PLPP3, PTDSS1
